Source: Rummagene, which extracts columns of genes from supplementary tables. Genes are given as human symbols even where the study used another organism, and not in the table's order.

Genes (33): AIM2, CASP1, CASP3, CASP4, CASP5, CASP6, CASP8, CASP9, ELANE, GPX4, GSDMA, GSDMB, GSDMC, GSDMD, GSDME, IL18, IL1B, IL6, NLRC4, NLRP1, NLRP2, NLRP3, NLRP6, NLRP7, NOD1, NOD2, PJVK, PLCG1, PRKACA, PYCARD, SCAF11, TIRAP, TNF
Column: 1429510.f1.xlsx-Supplementary_material_1-id

Paper: PMC11540895
